Paper: PMC5918774
Source: Rummagene, which extracts columns of genes from supplementary tables. Genes are given as human symbols even where the study used another organism, and not in the table's order.

Column: 13287_2018_864_MOESM1_ESM.docx-1-Genes_Name
Caption: for pluripotency, mesenchymal stem cell and renal cell specific markers, AF-MSCs were cultured in **1**  Table S1. Antibodies used in this study Table S2. Primers used for semiquantitative and quantitative real-time PCR. (DOCX 18 kb)
Genes (14): PAX8, PROM1, SALL4, BMP7, NPHS1, LHX1, WT1, RPS16, HNF1B, SIX2, SALL1, POU3F3, PAX2, RPL37A

Column: 13287_2018_864_MOESM2_ESM.xls-sheet-UM51
Caption: To reveal the AF-MSC identity, the cells’ transcriptomes were compared to HREpCs, UM51 (urine-derived SIX**2**)  Gene list of exclusive groups and shared genes of AF-MSCs, HREpCs and UM51. (XLS 995 kb)
Genes (330): LRRC37A3, C9orf50, ZNF879, RNF32, FAHD2B, HYDIN, EVX2, MCF2, ESPNL, ONECUT3, MIA2, HOXA3, PDE1B, ELOVL3, RP1L1, ST8SIA1, TLE6, H1-4, NKX3-2, GLP2R, ACSM2A, UBQLNL, KLHDC1, N4BP2L1, BLNK, CACNA2D3, TP53I11, RGL4, ZNF790, FZD9, UNC5CL, GPM6A, SCN9A, SP8, AADAT, THBS4, ZBBX, CARF, H3-4, BRICD5, GHR, GPRASP1, PACRG, AK8, SNCAIP, VAT1L, RNF212, TDRD6, ZNF619, CD1D, BTBD16, NRG2, TREML2, PABPC5, CNNM2, CFAP96, LRRK2, E2F2, RUBCNL, ST8SIA4, RSPH9, PHACTR1, ODF2L, LEFTY1, CEP162, ZNF439, ADGRL3, SFRP2, HSPB6, TLX2, SLC23A1, KNDC1, TMEM88, PLEKHH1, CFAP70, EPHX2, FNDC1, SYCP2, RBP4, MCF2L, OR10Q1, CAPS2, RIPOR3, ACACB, MRAP2, RHCG, FBXO15, TIE1, TMEM233, CLVS1, CASP10, CRYGS, EPHA8, PIWIL2, FAM20A, DAPK2, SNX22, NRN1L, CFAP69, PJVK, HSD17B2, SPRR2F, ZNF385D, LEF1, MDH1B, HNF4A, SACK1G, PROX1, ALPK1, SAG, ZNF385B, ACHE, PTPN7, COL9A1, RHOU, CERKL, SPATA4, SCUBE1, LRRC27, L3MBTL1, DNAAF1, CKLF-CMTM1, ZNF835, ZNF214, CDON, CFAP90, INSR, OVGP1, SEC31B, HAPLN2, BBOX1, TLR5, ISM1, COX6B2, PCDHB3, AMBP, LPA, RAB26, DNAJC28, HUNK, TMEM108, OR4X1, ERICH3, GALNT15, SLC22A8, WDR31, GDPD3, CD33, PURG, ZBTB10, NKX6-2, TRIM69, MS4A4A, ITPKA, GJB5, SLURP1, ZNF630, DRC7, SLITRK5, PPP4R4, GNG7, ZNF432, GAL3ST3, ALX4, PDK4, KCNIP4, ZNF816, AK7, GPR162, BRSK2, NTRK2, CPAMD8, FGF13, SLC60A1, GPR31, GRAMD2A, PAX9, PLCD4, GBA3, CYP4F22, MAP2K6, PPIL6, SMAD9, NPIPB6, SLC12A1, DGAT2L6, ZAR1L, FRMD3, ZC2HC1C, ADM5, FAM186B, RUNDC3B, SLC44A5, H2BC15, ZDHHC15, CHRNG, EPOR, EFHC2, NSUN7, ZNF470, DNAH7, ZSCAN1, RP1, SLITRK2, C1QTNF4, ZFP14, ZNF572, KIF17, NRG3, C2CD4B, PTK6, ZNF345, RSPH14, TMPRSS9, ZNF718, PADI4, RNF175, KDM4D, THSD7A, ZFAND4, CCDC30, C3AR1, DHFR2, HABP2, MT1B, AQP4, LIN7A, FRAT1, CHRM4, INSYN2A, RHBDL2, ZNF516, TET1, ST8SIA5, TMEM255A, CFAP221, LINGO3, CYP39A1, ZMYND12, FAM131C, TBC1D32, ESRRG, ZSWIM3, SHH, CFAP65, SAXO5, XKR6, MAP7D2, RYR3, STRA8, SPATA6L, TMEM132E, FUT9, LRRC2, PAIP2B, RAB3D, SLC40A1, APAF1, ADCY2, BAIAP3, FAM89A, GRTP1, ZNF420, TSHZ2, EOMES, SNAP25, ZNF844, JHY, TP53TG3, NPR1, SLC25A27, SYT2, ZFP37, NPY5R, GRIA3, GIMAP2, PTCHD4, TMEM196, ZNF570, SERPINF2, ZNF497, OR7D4, GHRHR, PLXNC1, WFDC1, FYB2, IQCC, CGB1, HLF, FOXA3, TFAP2E, NEURL2, C4A, C2orf72, PCK1, SCTR, CFAP184, MYO7B, CDAN1, BMPR1B, SLC38A11, CXXC4, SLC29A4, RFX2, IGSF1, VIPR2, IGK, SESN3, DMBT1, GUCA1B, SIRT4, PTGER1, ZNF34, CLEC2D, ACKR1, SUCNR1, ATCAY, KMO, ENAM, FOXE3, ZNF487, OR51I1, CRACDL, FGF14, PTPRN2, CCDC183, C1QTNF3, MSS51, ADCY5, CRACD

Column: 13287_2018_864_MOESM2_ESM.xls-sheet-fMSC
Genes (228): STARD5, KCTD16, FAM111B, TWIST1, ABCA6, METAP1D, TBX15, LMOD1, FANCM, MAMSTR, CENPP, PLCL1, PCDHA13, SYNE3, GFOD1, RANBP17, ZNF528, RASIP1, TMTC1, C4orf50, C5, PALM2AKAP2, ASPN, PCOLCE2, PDE1C, GEM, RAB7B, CENPI, ST3GAL6, TIRAP, CCL7, DDTL, HCRTR1, AFP, PTGIS, NLGN4Y, CYP27C1, ORC1, AGTR1, KCNK2, PPM1K, ZIK1, SLC22A7, THBD, PITX1, C22orf15, SIDT1, LDB2, DOK5, MARCHF3, ADRA1B, ADORA2A, SNORC, MAB21L2, PRRX1, ANGPT1, INKA1, MMP1, CALHM5, SERPINF1, PLAC9, CCDC152, C6orf58, PDGFRA, RHOJ, TSTD2, CD248, IL17D, FAM43A, GDF6, ADAM23, KHDC1, LRRC4C, GRK5, CDK5R2, SCRG1, ESM1, MFAP4, CD300E, CPXM2, CLDND2, PRSS35, AR, KCNG1, KCNAB1, KCNQ5, FMN2, ECM2, SPC25, LIN9, LRRN3, NYX, ACTG2, HAS2, FLI1, PLA2G4A, FSTL5, AKR1B10, CEND1, XYLT1, H1-1, EBF1, SRPK3, HGF, CNTN3, NCR1, CCDC190, TIMP4, HSPB7, STAT4, TEK, ZNF804A, FIRRM, KY, IFNE, ALG10, KCNJ2, CHI3L1, BRIP1, CTAG2, P2RX6, KIF14, TWIST2, BARHL1, VGLL3, CHI3L2, CCDC85A, GRIA1, ENPP2, FBLN5, TMEM100, EXO1, ABCA8, GAL3ST4, MPP4, ABCG2, SHLD1, PGF, VSNL1, ADTRP, RAMP1, SOX6, CYP2A13, ZFPM2, TAF13, CLSPN, PRSS12, BRCA2, ARHGEF25, HAPLN1, DIO2, CACNB2, CEP57L1, HTR7, PRDM8, CDH10, H4C7, CCNE2, BDKRB1, ERCC6L, NDP, HAND2, CLEC3B, COL8A2, CIDEC, RAB27B, ITGA7, PIEZO2, SSTR1, PCDH7, KAZALD1, CCDC81, CAVIN2, DLX6, NPTX1, MEDAG, MPP7, PRSS2, ISL1, FITM1, AMELY, OPN1SW, ST6GALNAC3, ANKRD35, MYO15A, TRPC4, PTGS2, COL21A1, DLX5, GPRASP3, FGF7, RND2, SPOCK3, MAB21L1, PLCE1, PENK, LETM2, SCN8A, PDE7B, FANCB, LCTL, INSYN2B, STEAP1B, GCGR, ENOX1, PCDH10, GK, TUB, CALB2, SERPINB2, OAZ3, RFX8, NTRK3, EGFLAM, CSPG4, ANXA10, FITM2, DLX2, LY96, GABPB2, PDE4B, TSLP, PCDH18, TMEFF2, BMPER, MDGA1, ST6GALNAC5, TTLL11

Column: 13287_2018_864_MOESM2_ESM.xls-sheet-fMSC_AND_UM51
Genes (78): SOX11, KLHL38, TLR4, EVA1C, ZNF577, ZNF280C, KIF7, OPRD1, EMB, ACKR3, HHIP, MESP2, SLC6A3, PLCB1, AGAP9, C11orf96, NELL2, ABHD6, MSMP, PDZRN3, H2AC20, CRISPLD1, EPHA7, ZNF521, GRIK2, RABGEF1, LRRCC1, SLC14A1, GSTM4, FAXDC2, SHISAL2A, IHO1, UST, MIA, PDGFRL, APOA5, LSAMP, ZNF501, KIF15, GALM, HEPH, RADX, GNB3, SWT1, EPHA5, DPY19L3, ETV2, SOBP, TMA16, H2AJ, PLSCR4, DNA2, XRCC2, SLC43A1, SV2A, STON1, ANGPTL2, BTBD19, NUDT11, PLGLB2, ALAS2, ASAH2, ATP2A3, STK33, ENTPD2, PPP1R3E, ELOVL4, SEMA3D, CDO1, EFCAB7, LAT, N4BP2, TIGD7, MTHFD2L, CEP97, HSPBAP1, BBS5, MAB21L4

Column: 13287_2018_864_MOESM2_ESM.xls-sheet-AF_MSC
Genes (86): LTB4R2, LCE1C, SH2D3C, ZNF682, MYORG, TNFSF4, KISS1, ANKRD13B, GNG4, GRK4, CIMAP1D, ZNF461, AQP11, SGCD, EPS8L3, ODAD2, GPAT2, CPEB1, KRTAP10-4, KPRP, APBA1, TENM2, SPNS3, SHC4, SPMIP8, HLA-DQA1, PCDHGA7, FLT1, ASIC1, PRPH, ANXA8, NPPB, SFRP4, SLC46A1, NSG1, PTPRR, DEFB132, SARM1, GDPD5, C3orf62, AMZ1, PALMD, KLHL29, RIMS2, TMEM130, ZNF610, MYCL, C1QTNF12, CRPPA, PXT1, ACYP2, RNF112, S1PR1, MAP6, KLHDC7B, TMPRSS5, CXCR5, NKAIN4, IGFL3, DNAH1, PDPN, SPINK4, TCAF2, ADAMTS16, HOPX, GBX2, LST1, ADGRB2, NFATC2, FMO1, JCAD, RNF39, INHBE, ILDR2, NCKAP5, ASB18, ZNF43, KCNIP2, PFKFB1, ALPL, SORCS2, ABCC9, PODXL, KMT2D, ABAT, BANK1

Column: 13287_2018_864_MOESM2_ESM.xls-sheet-AF_MSC_AND_UM51
Genes (98): ECSCR, ZNF30, FCRLA, KCNJ8, BTBD9, ARHGAP33, ZDHHC1, FAM181A, DRC5, PLA2G4C, ARL9, ZNF415, IDO2, PGLYRP2, RDH12, ASB9, ZNF418, GPR137C, GYPB, LILRA2, NSG2, TNNT3, CLDN2, PRSS53, AGBL1, CIROZ, FOXL2, XIRP1, ZNF471, TMEM229B, ZNF177, ZSWIM5, GPR37, ADGRB1, ENHO, SLAMF8, CCDC17, ERV3-1, IL18BP, ATRNL1, SPEM1, DISC1, FCRL5, NODAL, MAML3, ELAVL3, MSX2, KALRN, ISLR2, CDX1, ACSM1, HTR3D, KLLN, MBD5, CEACAM3, RGR, SOX14, PWWP3B, F7, SERINC4, TTC9B, NTNG2, ZNF808, MPIG6B, ZNF347, ADCYAP1, DDN, DENND1C, EVPLL, LMAN1L, MRAP, NR0B2, ZFP28, COL20A1, CDH23, LYSMD1, ZSCAN22, OR2T29, KRTAP3-2, ARHGAP20, CSPG5, C8orf34, CALML3, FOLR2, SFTPB, PRKN, ADAT2, RASGRP4, MORN1, TMEM176A, FAM53A, ZG16, HTR5A, FBXL22, PRH1, CHRNA4, ANK1, DNAI1

Column: 13287_2018_864_MOESM2_ESM.xls-sheet-AF_MSC_AND_fMSC
Genes (71): DIRAS3, SH3RF3, C8orf48, GPC2, EDNRB, FAP, PRR16, IGF2BP1, CMKLR2, DKKL1, C5orf46, KIRREL3, ZNF469, SHISA7, UFSP1, DOCK10, CPED1, DBH, HMCN2, SYT1, FAXC, AFF3, POSTN, ARL15, HLX, KCNE5, MSC, POPDC1, ARHGAP28, F2RL2, MEIS1, PAMR1, PTX3, DGKI, GFPT2, NRXN3, CCIN, HHIPL1, DMD, POPDC3, DAAM2, ANKRD1, DGKB, SHISAL1, CALML6, COL3A1, SCUBE3, ZNF738, PID1, HS3ST3B1, NPR3, RFXAP, APLP1, DNAH14, GASK1B, MAP6D1, KRT83, HMCN1, SLC34A1, SIX1, MMP16, SCARF2, PKD2L1, MGP, CEMIP, GLI2, FLRT2, RAB3IL1, EID3, RARB, MEIS2

Column: 13287_2018_864_MOESM2_ESM.xls-sheet-AF_MSC_AND_fMSC_AND_UM51
Genes (121): TNFRSF1B, HES5, ITGA11, MEF2C, KLK4, ATP1A3, CXCL12, PDLIM3, RORA, SLC13A5, ICAM5, ZNF404, TENM3, PTN, MVB12B, ITGA4, BEST2, GALNT16, LOXL3, CRYBB3, NAP1L3, ZNF785, C1orf21, RASL10B, MST1R, RNF150, FAT4, TMEM204, FGF17, F2RL3, SPACDR, PDGFRB, CDHR5, JAM2, VASH1, SPTB, SEC14L5, CRIPTO3, PROZ, NAF1, MICU3, POLN, SEC16B, H2BC21, ZNF599, CCL25, AK9, GAS1, PCDHGB2, ZNF135, TSHZ3, ZSWIM1, AIPL1, BGLAP, UPK3A, SPOUT1, HVCN1, PREX1, FOXL1, CRYBB1, MAGI2, SYNM, LY9, USP35, GPR151, DIPK1C, CEP83, GSDMB, SAMD14, LTBP1, CDH11, ACE, C16orf54, AQP5, LOC728392, RAB9B, FAM171A2, ZNF285, BEX1, COL14A1, COXFA4L2, PODXL2, ZNF527, PIP4P2, TTYH1, MGARP, PPP2R3C, ZNF222, INTU, RFLNA, KIF19, GATA6, LRRC24, HRH3, NKX2-5, FAM135B, RIMBP3, FGF22, FANCC, DDR2, WFDC3, SULF1, ZBED8, RCN3, KCNT2, DRC9, ACOX2, THAP2, ZNF350, AQP2, TMEM35A, SLC16A8, TRIM58, TIGD1, PTCH1, NEU2, PDE5A, SVEP1, ATP6V1G2, KDR, CHSY3

Column: 13287_2018_864_MOESM2_ESM.xls-sheet-hREPC
Genes (195): P2RY2, CBLC, UCN2, TDRKH, PREX2, LRRN1, LIPH, CYP1A1, LCN2, FAM107A, BSPRY, FOXA1, VTCN1, RXFP1, COL4A3, AREG, ZNF165, C1QL3, CPVL, CLDN3, PGM5, ALOX15B, UGT2A3, PRRG4, TMEM213, GRHL3, ARAP3, PI3, MISP, CST6, RASSF6, ERVMER34-1, NEFM, PTAFR, MMP10, TMPRSS2, DCAF15, NIPAL1, SAA2, KHK, DCAF12L1, CORO2A, KDF1, VGLL1, SLC17A1, ULK4, EPGN, IZUMO4, PTGDS, LY75, ALDH1A2, DAPP1, ALDH8A1, SCEL, SLC2A9, INHBB, RAB25, ENTREP2, MPZL2, SLC35F3, NCMAP, PRSS16, CA9, SLC44A4, REP15, CALCA, CSKMT, TGM1, CLIC5, TBX2, NEBL, ARFGEF3, ELL3, SLC6A14, CDS1, VNN1, SYK, ULBP3, IFNLR1, SOX17, RHOV, COBL, ZBTB42, GPRIN2, ESRP1, IL13RA2, FRK, ZNF687, NECTIN4, EDAR, GPSM3, GDA, HROB, CDH1, KCNS1, CFTR, IDO1, FGFR2, SACK1B, RAB17, SLC17A3, AQP10, SAA2-SAA4, CXCR4, ESRP2, KL, LIX1, GPR143, KRT23, ANKRD2, RASL11B, PCDH1, PRTG, AJAP1, OTULINL, LMO2, CLDN6, PALD1, PF4, AKAP19, PRR15, CGN, FGF18, SLC27A2, ANO9, RGN, CNKSR1, KLK7, FGFBP1, FXYD3, GABRP, CNTNAP2, DCAF4L2, CCK, GSG1, KLK10, GCH1, TAL1, S100A1, NR1H4, FGF9, S100A14, TSPAN7, KYNU, PITPNM3, ELMO3, GRIP1, GAL, LRRC31, F5, PKP2, CA3, NLGN4X, ALKAL2, ARRB1, BCL2L15, FAM110C, KCNE3, ADAMTSL3, NPNT, CYRIA, PIGR, NCCRP1, CLTRN, SPOCK2, TSGA10IP, RIPK3, RND1, KCNK15, GJB3, TM4SF4, EXOC3L4, EPHA1, TNFRSF9, LRATD1, STPG1, P2RX5, IDUA, GRHL1, NXNL2, RINL, PLEKHA6, UPK1B, CD34, CLIC6, COCH, EXPH5, ZDHHC23, BHMT, KIF1A, LEMD1, OXCT2, PLPP7, LYPD6, MACC1

Column: 13287_2018_864_MOESM2_ESM.xls-sheet-hREPC_AND_UM51
Genes (284): MARVELD2, FILIP1, TMEM45B, KLF8, GCNT3, PPP1R1C, DNAJC22, KBTBD11, FCGBP, DNAJC6, ADGRF1, FREM2, ENPP3, RPS6KA5, SLC52A1, PRKCQ, ERBB3, TMEM178A, PLLP, DRC10, FAAH, HGD, BST2, ABCB1, EHF, B3GALT4, TMC4, TCTN2, SULT1C2, IL18, PPP1R14A, PLCH1, C6orf52, NR1H3, PPP1R14C, TLR1, CLDN10, FNDC11, XKR4, CISH, MATCAP2, PIK3AP1, OGDHL, CRYM, SHANK2, KCNIP1, PTPRH, IL6R, CDHR1, ANO4, PDZK1, SERPINA1, S100A9, ZNRF2, ZNF506, RRAGD, NLGN1, SBSPON, SUSD3, RLN2, UBXN10, NUP210, EFHB, HOXD3, CATSPER1, PGCKA1, ENPEP, TLCD4, ABCC6, MIP, CLMN, SNCG, TM4SF18, FOXE1, RSPH1, TNIK, IRF6, ZNF662, ERC2, ISG20, FAAH2, CNFN, PPP1R9A, NAP1L2, TFAP2B, SPINK13, FZD3, ANKRD45, UGT8, LRAT, NYNRIN, SGK2, POU3F3, TESC, IRX1, ASRGL1, CLDN7, MGAT4A, ERLN, PIWIL4, DOCK2, MT1A, HOMER2, SH2B2, HERC5, SGPP2, TNFRSF10C, HLA-DMB, GPR160, LPIN3, DDIT4L, CCDC198, GRB7, HOXA4, FAM3B, POU5F1, ACMSD, NPY1R, PPARGC1A, PCDHA5, RASL11A, GPR87, PELI2, ITM2A, TTC39A, CASP1, CCDC88C, TRIM7, DSCAML1, USP43, PCDH20, SKAP1, CFAP263, REPS2, ENPP5, SYCE3, ANKRD6, PDE1A, TMEM163, GAL3ST1, BEND5, FLVCR1, COL17A1, FRMD4B, HOXA2, LIPC, CAPN12, CALCRL, RASD1, COL4A4, GOLGA6L10, NMU, ENPP4, DEPTOR, IFT140, TINAG, KCNQ4, MOB3C, PLEKHF2, CLYBL, KLHDC7A, FMO4, MOB3B, RTP4, CXCL14, POM121C, C1orf226, PPM1J, SRSF12, LMX1A, HOOK1, DENND2D, CGNL1, XRCC3, P2RY6, MACROD2, BEX5, TSPAN8, RBM47, ITGB8, CLDN16, NBPF8, ATP6V0A4, CFI, ZNF883, MESP1, SST, FAM241A, KCNT1, ZFP2, MAGEE1, TLR3, CYP2J2, ZBTB16, CD83, SLC27A3, HS6ST2, AGR2, MGAT3, TTC29, RNF157, SLC18A2, SELENOP, ALDH1A1, CLDN23, NRCAM, COLEC10, SCNN1A, A4GALT, GATA3, CP, ATP8A1, RGL3, CHST9, HNF1A, CCL3L1, HLA-DMA, EGLN3, LRMDA, ABCB4, KLHL14, WDR27, C1orf116, ZFP3, GPX3, KCP, TOX3, CCDC181, MXRA5, ERBB4, USP44, IRAK3, SLC3A1, DMRTA1, NPM2, SLAIN1, OCLN, HAVCR1, PER1, SPX, PDK3, SLCO4C1, CDKL2, UGT3A1, SCIN, TFCP2L1, SCAND3, CDKL1, CNR1, EPHX4, CCL28, PCDHA1, KIAA0040, ZNF253, SPON1, ASIC2, MERTK, CTTNBP2, PLA1A, ANO8, GLB1L, CTSV, RPP25, RNF144A, LHX1, SLC34A2, COL27A1, GLDC, GAREM1, HOXD4, ZMAT1, PLAAT1, SEMA4D, KRT84, GAD1, PARD6B, RHEX, DNAAF11, SOX13, ABCA3, AMY1A, IDNK, CA2, PLEKHA7

Column: 13287_2018_864_MOESM2_ESM.xls-sheet-hREPC_AND_fMSC
Genes (40): PCDHA11, NR2F1, SFRP1, RAD54L, DHODH, DHRS9, AUNIP, CBX2, VEPH1, LY6K, TFAP2A, SLFN11, EIF1AY, CKAP2L, ZFY, USP9Y, ZNF431, IHH, MTFR2, DDIAS, FABP3, EML2, POLR3G, KDM5D, RSKR, TENT5B, IL1A, CCL20, CEP72, LMNB1, CCDC138, EREG, DAW1, GUCY2D, IQGAP3, SRPX2, CXCL3, ADRB2, STEEP1, RAD51B

Column: 13287_2018_864_MOESM2_ESM.xls-sheet-hREPC_AND_fMSC_AND_UM51
Genes (217): NOVA1, DNAAF19, ZNF468, BLM, DRC11, TCF19, PFKFB2, HMMR, MAOB, CDK1, ZNF768, PEAR1, ESCO2, NFIA, CDC25C, OVOL1, PTGS1, DTL, NUSAP1, SSTR4, CHRDL1, SLC16A7, SMTNL2, ANKRD29, MCTP1, DHRS13, CCDC125, CSGALNACT1, NTF3, PRG2, PARD6A, STEAP2, UBXN11, CENPF, BDH1, CEP55, TRIM45, MANSC1, PRIM1, RUMY1, UTY, HHEX, SAMD5, OIP5, AS3MT, SACK1D, STEAP1, VSIG10, ASAH2B, MREG, BARD1, TTK, SERPINA3, NCAPG, CYB5R2, PCSK9, F2R, HAUS5, RPL3, PBK, NUF2, STOX2, GCNT2, LYPD1, SCN3A, MCM10, NTNG1, SPC24, GNG2, CDKN2C, PHYKPL, APOBEC3B, NLRC5, AP1S3, PYROXD2, CFAP251, SPTLC3, KNL1, HMGN5, GINS2, RGS17, CCDC134, HOXC8, CLGN, TGFBR3, EMP2, PRKAA2, CA13, KIF4A, C4orf33, IGFBP2, NCAPH, RNASE13, CEP128, TBX18, CDKAL1, CDC45, GAS2L3, KIF23, CRIP1, KIAA1671, RPL27A, CFAP46, TOP2A, PRUNE2, E2F1, TRMT44, SPAG5, BUB1, HOXC4, SPAG4, ZNF711, TRERF1, ADGRL2, BRCA1, GTSE1, SP140, KIF2C, NR3C2, IL27RA, SKP2, GCHFR, STAG3, MATCAP1, CADPS2, GRAMD1C, RTL5, SKA1, SKA3, PNMA2, CHST4, ABI3BP, LCORL, C3, ATP6V1E2, PIMREG, ARHGAP45, THAP9, COQ8A, TMEM240, ASPM, NUDT13, PRR11, PLCD3, CDC20, SOCS3, HOXC11, ABCA7, CORO1A, KLHL22, APOL2, MACF1, NUDT6, LNX1, LAMA1, SPACA6, LSM11, ANG, DEPDC1, KIF20B, DLGAP5, COX7A1, ATAD2, MKI67, TAGLN3, FGF4, SDR42E1, PRLHR, PPARG, FANCI, CDCA3, PKN3, MAP2, IFI44L, KIF26B, RIMS3, SLC2A12, RASSF9, CCDC149, MACROH2A2, PAQR5, PTCD2, GRIN3B, CENPM, KIF20A, CCNA2, ZNF571, NDC80, MND1, ZNF280B, C3orf18, EMP1, SHROOM4, CENPA, SHCBP1, GMPR, CIT, ARG2, DDX3Y, GAGE1, HACD4, CYTL1, POLE2, NPHP1, TRIM66, SAMD13, NEK2, TLE2, CACNB3, FAM161A, CDCA2, GABRE, IRX3, RRM2, CENPH, MAP3K8, CPS1

Column: 13287_2018_864_MOESM2_ESM.xls-sheet-hREPC_AND_AF_MSC
Genes (36): AKAP5, PAX6, PSG5, DDX43, OLFML2B, TMEM171, GALNT18, NCALD, RAPGEFL1, EPPK1, PADI1, PPP1R36, IGFN1, SLC7A7, TINAGL1, MELTF, MTUS1, SLCO5A1, ACOT4, ADPRH, RCAN3, CDK5R1, FHDC1, LRRC34, AQP1, SH2D3A, ERICH5, BHMT2, ZBTB46, RASGRP1, WNT3, TMEM63C, MEOX1, CHDH, COMP, ARHGAP31

Column: 13287_2018_864_MOESM2_ESM.xls-sheet-hREPC_AND_AF_MSC_AND_UM51
Genes (398): SLC22A15, GPC4, NATD1, MBD6, USP20, BMP8B, PARP11, MINDY4, EMX2, KCTD13, ZNF117, MED12, SNX10, TLE1, KLC4, ST14, FOXQ1, PKD2L2, VSTM2L, ZNF667, PPFIA2, C1orf115, DNAH5, ZNF235, MOBP, PDZK1IP1, EPHB3, TRAPPC9, KCTD4, PLEK2, SAA1, GARIN5A, ADCY9, LRRN4, CHRM3, PDE6B, IL17RD, SERPING1, WNT7B, ARHGAP27, GPRC5C, TOGARAM2, HES6, CSF2, HSPA2, BEX2, TMEM140, IGDCC4, PCED1B, PLEKHG1, IKZF4, SIK1, MYO18A, KIRREL1, RPS6KA1, TCIM, SSC4D, CHST15, FOXL2NB, PAQR7, CTC1, ABCD1, GDPD1, CTSH, PMEL, STXBP2, LYG1, WWOX, MFAP3L, RASSF2, PLEKHM3, HOXB8, PKLR, KLK5, ALG10B, CPNE8, NEFL, UBN2, ZNF792, MTSS1, SPSB1, BMP2, TRIM55, TMEM144, CDHR3, PDZD2, LARGE1, MAP3K13, NAA16, TBC1D8, EP300, PAPLN, CACNA1H, DENND2A, PLEKHH2, BEAN1, ABTB3, MYOM2, PASK, GPR153, TRIM62, CCDC154, ZNF862, EHHADH, CAPN3, MYO1D, LCE2B, EME2, FBXO41, GUCY1A1, ANKRD34B, ZNF554, HSD17B7, RAD9A, STARD9, ABO, TBX1, LRP4, HLA-F, OLFM1, TLL2, ZNF2, CYP2S1, CYSRT1, CLEC18A, NLRP3, SLC16A12, PAX2, OR11L1, ITPR1, ZNF680, ZNF354B, PRRG2, LPAR6, ZNF311, RPS6KL1, GALNT14, N4BP3, KRT80, PTPRD, ZNF396, KCNJ16, EPCAM, YPEL1, ELOVL7, PIK3C2B, FAM241B, APOL6, PKDCC, LRRC8B, NANOS1, MT1M, AIF1L, MSLN, FHIT, SPAG1, MAP7, SYT13, KCNS3, SP2, OR51D1, DNAAF4, PHYHD1, MFSD6, EFNB1, REC8, SP9, ATAD3C, TMCC3, AZGP1, CDH22, DCDC2, B4GALNT3, CTSF, WNT10A, FCHO1, TTC9, TLL1, TTLL3, ARHGEF5, RAPGEF3, PAK6, PM20D2, TNF, CFAP107, CLSTN2, TMEM79, SENP8, TGFA, ITPR3, MX1, DTX4, ACSM3, ADSS1, HOXB7, RETREG1, PTCHD1, ENTPD3, F13A1, SYNE4, PANK1, SALL1, PDE10A, IGSF22, PTHLH, HELZ2, COXFA4L3, RNF180, ACTR3C, LRATD2, ZSWIM4, ZNF425, FAM53B, CLEC4E, MYO5C, DNAI4, CARMIL1, KIAA1958, TNFAIP2, ZNF780A, L1CAM, SCAPER, RASAL3, KLHL3, DZANK1, ACSL5, ZNF436, CBLN3, UGT2B7, GOLT1A, PSD4, NACC1, GALNT12, TUBB4A, FAM24B, TMEM86A, RAB36, ANO7, EEPD1, CD74, TACSTD2, CHD7, SLC45A4, SLX4IP, ARHGAP26, ZNF709, HOXD9, MYRF, RTN4RL1, DSC2, IL16, SFMBT1, ZBED2, ITPR2, SHC2, TMEM139, SACK1C, LAIR2, ERAP2, RALGAPA2, LAMA3, LYL1, RNF214, TNK1, AFAP1L1, ZC3H6, MAL2, OAS1, BCLAF3, CLEC4F, CYS1, GGT1, ZBTB22, CHMP4C, B3GNT4, OGFRL1, SEMA6A, HOXB3, HPGD, RIN3, SATB2, KCND1, EPOP, VAV3, NHSL1, SYTL2, DAGLA, SLC44A3, FGF11, C2orf81, NOG, RAB20, TSTD1, CELSR2, SPTBN2, ZNF160, ELF3, TNFSF10, HS3ST1, LSMEM1, HLA-DRB1, ZNF296, ARSD, TMEM81, FOXO1, EPDR1, TSPAN12, BCL9, ATXN7L1, LPAR2, APBB1IP, VAMP8, SHISA9, EFHD1, NPFFR2, RAVER1, HOXD1, HOXB6, NRBP2, INA, GLB1L3, SOCS2, PLEKHG3, ZFHX2, IGSF3, HOXB5, IFIH1, ZNRF3, C16orf46, ZPLD1, SLC37A1, LAMB3, SYT12, SLC24A5, VMAC, KCNMB3, ADAMTS13, ADA2, TBC1D16, ZNF382, BAIAP2L2, ZNF496, MPZL3, TVP23A, SACK1H, EBI3, HNF1B, ITGB6, HOXB9, ODAPH, FAM117B, INCA1, ZBED3, SYTL3, ILDR1, EPB41L4A, MARCHF9, CUL9, LLGL2, SBK1, ALPK3, SEMA6D, RASAL1, KCNMB4, BCORL1, CD40, PROM1, AP1M2, IGFBPL1, CYP3A5, RIMKLA, FMNL3, RHPN2, PARD3B, KCNH1, FIGN, NFRKB, ADHFE1, SALL2, HERC6, PLBD1, ATP8A2, MBOAT1, RNASEL, HOXA1, ATP7B, WNT4, HOGA1, THNSL2, MMP7, FRAS1, AFAP1L2, MYL11, SIPA1L2, ITGA1, ADAMTS14, QPCTL, KIFC2

Column: 13287_2018_864_MOESM2_ESM.xls-sheet-hREPC_AND_AF_MSC_AND_fMSC
Genes (82): DOHH, FBXO27, GATA2, GYG2, IL1B, SHROOM2, FGF1, GALNT5, EGR3, DEPDC7, CCBE1, INPP4B, C1orf54, CRABP2, SERPINB7, DCBLD1, MFSD2A, MAGOHB, PTGER4, TMEM200A, ADGRA2, CBX8, PRSS36, EDNRA, OXTR, SLC35G1, RGS5, ATL1, FCHSD1, ALOX5AP, ITGBL1, XDH, ARSI, SPRR1A, CENPV, SEMA5A, RARRES1, BST1, PARVB, RBM24, PAPPA, CLIC3, YY2, KCNJ4, TCF7, SCN2A, FAT3, LRP8, FRMD5, MMP23B, NES, JDP2, TIMP3, LRRC17, ANOS1, SPTSSB, ARHGAP42, LAYN, WDR62, TSPAN2, ZEB2, NFATC1, DIRAS1, CHAC2, SLC8A1, ZBTB26, CD274, BCAT1, ENPP1, SRGN, SAMD9, STIMATE, THBS2, MARCHF4, WNT2B, PAQR9, KRT34, PLCXD2, KRTAP2-3, PLXNA2, STAC, SLC9A7
